Paper: PMC12749073
Gene lists read by software from the paper's tables and supplementary files (Rummagene). Names were converted to human gene symbols, whatever the organism studied; row order is not kept.

Column: 41467_2025_66352_MOESM10_ESM.xlsx-Fig_3-Figure_3d
Genes (14): DNMT1, DNMT3A, DNMT3L, JARID2, KLF4, KLF5, MYC, NANOG, POU5F1, RNF2, SET, SOX2, SUZ12, TET1

Column: 41467_2025_66352_MOESM10_ESM.xlsx-Fig_3-Unnamed_21
Genes (12): DNMT1, DNMT3A, DNMT3L, JARID2, KLF5, MYC, POU5F1, RNF2, SET, SOX2, SUZ12, TET1
